Source: Rummagene, which extracts columns of genes from supplementary tables. Genes are given as human symbols even where the study used another organism, and not in the table's order.

Genes (9): LZTFL1, RAD51, TRIM24, SDC4, PURB, SLC3A2, CD74, STARD3NL, KIF5B
Column: tlcr-09-06-2618.nxml--Fusion_partners
Caption: afatinib monotherapy, which led to clinical benefit lasting from 26 weeks to 12 months (**Table 1**)  Summary of clinical efficacy of targeted therapies for novel rare fusions in NSCLCsSDC4CD74SLC3A2SCL3A2KIF5BSTARD3NLLZTFL1NRRAD51PURBTRIM24

Paper: PMC7815361
